Source: Rummagene, which extracts columns of genes from supplementary tables. Genes are given as human symbols even where the study used another organism, and not in the table's order.

Genes (452): AAK1, ABCB6, ABCB7, ABCC1, ABCC4, ABCD1, ABCD3, ABHD10, ABHD12, ACOT9, ACSL3, ACSL4, ADAM9, ADCY6, ADGRA2, ADGRG1, AFG3L2, ALG1, AMFR, ANKRD13A, ANO10, ANO6, AP2A2, AP2S1, APMAP, APOE, ARL1, ARL6IP5, ARMCX3, ARV1, ASPH, ATAD1, ATAD3A, ATL3, ATP13A1, ATP13A3, ATP2A2, ATP2B1, ATP2B4, ATP2C1, ATP5F1C, ATP5MG, ATP5MK, ATP5PB, ATP5PD, ATP5PF, ATP5PO, ATP9A, ATRN, AUP1, B4GAT1, BDKRB2, BSCL2, BSG, C5orf15, CARMIL3, CAVIN3, CCPG1, CCT6A, CD47, CDC50A, CDCP1, CDIPT, CDKAL1, CDS2, CEPT1, CERS2, CHCHD3, CHP1, CHPF, CHRM2, CLCC1, CLPTM1, CLUH, CNTNAP1, COL6A1, COL6A2, COMT, COPB1, COPE, COPG1, COX15, COX20, COXFA4, CPT1A, CREB3L1, CSPG4, CTSB, CTTNBP2NL, DAD1, DDOST, DERL2, DHCR24, DHRS7, DNAJB12, DNAJB14, DNAJB9, DNAJC11, DNAJC13, DNAJC16, DPP7, DYNC1H1, ECE1, EDEM3, EFEMP2, EI24, ELOB, EMC2, ENDOD1, ENG, ERGIC1, ERLEC1, ERLIN2, ERP44, ESYT1, ESYT2, F2R, FADS1, FADS2, FAF2, FAM8A1, FAR1, FITM2, FKBP8, FNDC3B, FTH1, FZD2, FZD6, FZD7, GALNT2, GALNT5, GALNT6, GCN1, GDAP1, GFPT1, GGCX, GGT7, GJA1, GLG1, GLIPR1, GLRB, GOLT1B, GPAA1, GPAT4, GPC1, GPD2, GPR176, GPRC5B, GRAMD1A, GRAMD2B, GREM1, HDGFL2, HM13, HMOX2, HSD17B12, HSD17B2, ICMT, IFITM3, IGF2R, IKBIP, IMMT, INF2, ITM2C, IWS1, KANK2, KCMF1, KCTD12, KDELR3, KDSR, KIAA2013, KLHL25, LAMTOR1, LAPTM4A, LDAF1, LNPK, LOX, LPAR1, LPCAT3, LPGAT1, LRP10, LRRC59, LRRC8A, MAIP1, MAP7D1, MBOAT7, MEGF8, MGST1, MICAL2, MLEC, MMP14, MMS19, MOGS, MPV17L2, MPZL1, MRGPRF, MRPS12, MTCH1, MTCH2, MTCL1, MTCL2, MXRA7, MXRA8, MYOF, NAGK, NAT14, NCEH1, NDUFB1, NDUFS1, NIPSNAP1, NME1-NME2, NOTCH2, NPLOC4, OCIAD1, OGA, OSTC, OXTR, P4HB, PBXIP1, PCDH18, PCLO, PCYOX1, PDLIM7, PDZD11, PDZRN3, PFKM, PFKP, PFN2, PGRMC1, PGRMC2, PHTF1, PIEZO1, PIGG, PIGK, PIGO, PIGS, PIGT, PIGU, PIP4P2, PKD2, PLD3, PLEKHA5, PLOD1, PLOD2, PLPP6, PLXNB2, PNPLA6, PON2, PPM1B, PRAF2, PREB, PRKAR1A, PSEN2, PSMA1, PSMA5, PSMA6, PSMB1, PSMC2, PSMD1, PSMD11, PSMD12, PSMD13, PSMD14, PSMD3, PSMD6, PSMD7, PSMD8, PTDSS2, PTGS1, PTK7, PTPN1, PTPN14, PTPN21, PTRH2, PTTG1IP, QPCTL, QSOX1, RAB32, RAB34, RAB5C, RABL3, RAP1A, RDH11, RDH14, REEP5, RER1, RETREG2, RETREG3, RETSAT, RFT1, RFTN1, RHOT1, RNF170, RNFT1, RNH1, RP2, RPL13A, RPL21, RPL3, RPL37A, RPS27L, RRBP1, RTN4, S100A13, S100A16, S1PR3, SACM1L, SARAF, SARS2, SAYSD1, SCAMP2, SCAMP3, SCAMP4, SCD, SCFD1, SCN9A, SEC11A, SEC22B, SEC61B, SEC62, SEC63, SELENON, SEPTIN9, SERINC1, SERPINE2, SFRP1, SFXN3, SGCB, SGCD, SGPL1, SH3BP4, SIDT2, SLAIN2, SLC12A4, SLC15A4, SLC16A3, SLC16A4, SLC22A17, SLC25A11, SLC25A12, SLC25A13, SLC25A22, SLC27A1, SLC27A4, SLC2A1, SLC30A7, SLC30A9, SLC35A2, SLC35B2, SLC35E1, SLC35F5, SLC38A10, SLC38A2, SLC44A2, SLC49A4, SLC4A2, SLC67A1, SLC7A11, SLC7A5, SLC9D1, SLIRP, SNTB2, SNX14, SNX19, SNX27, SPARC, SPNS1, SPTLC1, SPTLC2, SQOR, SRP9, SRPRA, SRPRB, SSR3, SSR4, STARD13, STIM1, STOM, STOML2, STT3A, STT3B, STX4, SUN1, SVIP, SYNGR1, TBL2, TBXA2R, TECR, THEM6, TIMM50, TM9SF1, TM9SF2, TM9SF3, TMCO1, TMED10, TMEM109, TMEM115, TMEM126A, TMEM158, TMEM161A, TMEM165, TMEM175, TMEM179B, TMEM181, TMEM184C, TMEM205, TMEM214, TMEM245, TMEM259, TMEM33, TMEM35A, TMEM38B, TMEM43, TMEM87A, TMEM87B, TMPO, TMPPE, TMX2, TMX3, TNFSF4, TNS3, TOR1AIP2, TOR4A, TRAFD1, TRAM1, TRHDE, TRPA1, TRPM4, TRPV2, TRPV4, TTC13, UBAC2, UBE2A, UBIAD1, UFD1, UNC93B1, UTRN, VEZT, VKORC1, VKORC1L1, VMP1, VPS26A, VPS26B, VPS29, WFS1, WLS, WRNIP1, WWC2, YIF1B, YIPF3, YIPF4, ZFPL1, ZHX2
Column: rstb20190575supp1.xlsx-S1-HT-VIPs-HPV
Caption: Table S1. Description of VIPs

Genes (214): ABHD12, ACP1, ACTA2, ACTG2, ADNP, ANTXR1, ATAD3A, ATP2A2, ATP5F1A, ATP5F1B, ATP5F1C, ATP5F1D, ATP5MG, ATP5PB, ATXN2L, BLM, BTAF1, CCT2, CCT4, CCT6A, CCT8, CHID1, CHPF, CKAP4, CLGN, CLN6, CNIH4, COXFA4, CSE1L, CTSD, DAW1, DDOST, DHCR24, DHCR7, DMAP1, DNAJA2, DNAJC3, DYNC2H1, EBP, EEF1A2, ERLEC1, ERLIN2, ERP44, EXT2, FAN1, FAU, FKBP10, FOLR1, GANAB, GCN1, GLA, GRPEL1, GTF2I, H1-10, H2AC20, H2AC25, H2AC6, H2AC7, H2AJ, H2BC11, H2BC12, H2BC13, H2BC15, H2BC18, H2BC21, H2BC5, H3-3A, H3-4, H3C15, H3C4, HLA-A, HLA-C, HMGCL, HNRNPF, HNRNPR, HSP90B1, IFITM1, IMPDH2, KIF3C, KMT2D, KRT6B, LBR, LDHA, LDHB, LGALS3BP, LIN7B, MAGT1, MCCC1, MCCC2, MED17, MED29, MED4, MED6, MED9, MESD, MYBBP1A, MYLK2, NCLN, NEFH, NRXN2, P3H1, P4HA1, P4HA2, P4HB, PAWR, PCCA, PCCB, PDHB, PDIA6, PHGDH, PHLDB3, PLA2G2A, PLOD2, PLSCR3, POLR1A, POTEE, POTEF, PPL, PRDX4, RPL10A, RPL13A, RPL14, RPL15, RPL19, RPL21, RPL22, RPL23, RPL23A, RPL26, RPL26L1, RPL27, RPL27A, RPL28, RPL3, RPL30, RPL31, RPL32, RPL34, RPL35, RPL35A, RPL36, RPL36A, RPL36AL, RPL37A, RPL5, RPL7, RPL8, RPL9, RPLP0, RPLP1, RPS11, RPS12, RPS15A, RPS2, RPS20, RPS24, RPS26, RPS27A, RPS27L, RPS4X, RPS7, SAP25, SDF4, SEC61B, SEL1L, SERPINH1, SF3B1, SF3B3, SH3GL2, SIL1, SLC16A1, SLC25A1, SLC25A11, SLC25A3, SLC25A6, SMARCA1, SMARCD1, SMC1A, SPCS3, SRP9, SRPRB, SSR4, STT3A, STT3B, SUPT16H, SURF4, SYNE1, TAF10, TAF13, TAF3, TAF4B, TAF5, TAF9B, TCP1, TECR, TMED10, TMED2, TMEM33, TMOD1, TMTC3, TMX1, TMX4, TOR1AIP2, TOR3A, TRIM21, TTC17, TUBA1A, TUBA1C, TUBB, TUBB4B, UGGT1, WDTC1, YBX3, ZNF638
Column: rstb20190575supp1.xlsx-S1-HT-VIPs-HSV
Caption: Table S1. Description of VIPs

Genes (29): ACTA2, ACTL6A, BHLHE40, CEP63, CRADD, CRX, CTDSP2, DGCR6L, FATE1, FTH1, HENMT1, KRT15, KRT8, KRTAP26-1, LZTS2, MED7, MLX, MRPS6, NIF3L1, NOS3, POP5, RFX4, RGP1, SOX5, SPG21, SSX2IP, TTC23L, WDFY3, ZNF614
Column: rstb20190575supp1.xlsx-S1-HT-VIPs-HTLV
Caption: Table S1. Description of VIPs

Genes (1000): AARS1, AASDHPPT, ABCD3, ABCF2, ABHD12, ABR, ACADM, ACIN1, ACLY, ACOT9, ACSL3, ACTA1, ACTA2, ACTBL2, ACTG1, ACTG2, ACTR1A, ADNP, ADRM1, ADSL, AFG3L2, AHCY, AHCYL2, AHNAK2, AKAP11, AKAP12, AKAP8, AKAP8L, ALDH18A1, ALDH1B1, ALDH3A2, AMD1, AMER1, AMOT, ANGEL1, ANK2, ANKFY1, ANKRD28, AP2A2, AP2S1, API5, APMAP, AQR, ARCN1, ARF5, ARFGEF1, ARFGEF2, ARHGEF10, ARHGEF10L, ARHGEF19, ARHGEF2, ARHGEF28, ARL1, ARL8B, ARMC6, ARMCX3, ARPC4, ASAP1, ASS1, ATAD1, ATAD3A, ATG101, ATP1A2, ATP2A2, ATP5F1A, ATP5F1B, ATP5F1C, ATP5MG, ATP5MK, ATP5PO, ATRN, ATXN10, ATXN2, ATXN2L, ATXN7L3B, BAG5, BASP1, BCAS2, BDH1, BIRC6, BMS1, BPIFB1, BRAT1, BRD8, BSG, BTAF1, BTF3, BYSL, BZW1, BZW2, C1orf52, C3orf62, CALML5, CALU, CAP1, CAPN7, CAPNS1, CAPZA1, CAPZB, CASC3, CAST, CBLL1, CBR1, CBX3, CCAR2, CCDC178, CCDC25, CCDC42, CCDC47, CCDC88A, CCN1, CCT2, CCT4, CCT6A, CCT7, CCT8, CDC123, CDC42EP1, CDC5L, CDIPT, CDK2AP1, CEP170, CEP78, CERCAM, CERS6, CFAP20, CFL1, CHCHD3, CHD5, CHERP, CHTOP, CIAO1, CIP2A, CIRBP, CKAP4, CKAP5, CLIC4, CLINT1, CLIP1, CLIP4, CLNS1A, CLPB, CLPTM1, CLTA, CLTC, CLUH, CNIH4, CNN3, CNOT1, COA3, COLGALT1, COMTD1, COPB1, COPG1, COPS7A, COPS7B, COPS8, COQ8B, CPSF1, CPSF7, CPVL, CRAMP1, CRIM1, CRNKL1, CS, CSDE1, CSE1L, CSRP1, CTNNA1, CTNNAL1, CTPS1, CTSD, CTTN, CYC1, CYFIP2, DAP3, DBN1, DCAF8, DCD, DCTN1, DCTPP1, DCUN1D5, DDA1, DDOST, DDX23, DDX3Y, DDX46, DDX55, DHCR7, DHX30, DHX37, DHX38, DHX8, DIMT1, DNAAF5, DNAJA2, DNAJB12, DNAJB2, DNAJC11, DNAJC7, DNAJC9, DNM1L, DOCK7, DPM1, DPM3, DPY30, DRC7, DRG1, DSTN, DYNC1H1, DYNC2I1, E2F7, ECD, ECPAS, EEF1A2, EEF1B2, EEF1E1, EFCAB7, EFHD2, EFTUD2, EHD2, EIF2B1, EIF2B2, EIF2B4, EIF2B5, EIF2S1, EIF2S2, EIF2S3, EIF3CL, EIF3G, EIF3I, EIF3K, EIF4A3, EIF4G3, EIF5, EIF5A2, EIF5AL1, EIF6, ELOA, ELOB, ENY2, ERAL1, ERCC6, ERCC6L, ERH, ERLIN2, ESS2, ESYT1, ESYT2, ETAA1, ETFA, EXD2, EXOC1, FABP5, FAF2, FAM114A2, FAM120A, FAM76B, FANCA, FARP1, FARSB, FASTKD2, FASTKD4, FASTKD5, FAU, FBF1, FER1L6, FIS1, FKBP10, FLG, FLII, FLNA, FLNB, FLNC, FMR1, FRG1, FRYL, FXR1, FXR2, GALK1, GANAB, GART, GATAD2A, GBP6, GCN1, GDI1, GDI2, GEMIN4, GFPT1, GFPT2, GGA3, GID8, GIMAP1, GJB2, GLYR1, GMEB1, GNAI2, GNB1, GNB3, GNB4, GNG5, GOLGA4, GOLPH3, GPI, GPN3, GPRASP2, GPS1, GRIN2A, GRPEL1, GRSF1, GRWD1, GSPT2, GTF2I, GTF3C4, GTF3C5, GTPBP4, H1-1, H1-10, H1-2, H1-3, H1-4, H1-5, H1-6, H2AC20, H2AC25, H2AC6, H2AC7, H2AJ, H2AZ1, H2BC11, H2BC12, H2BC13, H2BC15, H2BC18, H2BC21, H2BC5, H3-3A, HADHA, HADHB, HAT1, HAUS6, HBA2, HBB, HDLBP, HEATR3, HECTD1, HELLS, HIGD1A, HK1, HK2, HKDC1, HLA-B, HM13, HMGN2, HNRNPA0, HNRNPA1L2, HNRNPA3, HNRNPD, HNRNPDL, HNRNPF, HNRNPH3, HNRNPL, HNRNPR, HNRNPUL2, HPCAL1, HRNR, HSBP1, HSD17B10, HSD17B11, HSP90B1, HSPA1L, HSPA2, HSPA4L, HSPA6, HSPB8, HSPE1, HSPH1, HUWE1, ICMT, IDH3A, IDH3B, IGF2BP2, IGF2BP3, IMMT, IMPA2, IMPDH2, INF2, INIP, INPP5K, INTS2, IPO11, IPO9, IQCB1, IQGAP2, IQSEC1, ITM2B, JUP, KCMF1, KCTD17, KCTD2, KDELR2, KIF11, KIF1C, KNTC1, KPRP, KRT1, KRT10, KRT14, KRT19, KRT2, KRT5, KRT6B, KRT73, KRT8, KRT9, LACTB, LANCL2, LAP3, LARP1, LARP4, LARP4B, LARS1, LASP1, LBR, LDHB, LENG8, LGALS12, LGALS3BP, LONP1, LPCAT1, LRRC40, LRRC59, LRRFIP2, LTN1, LTV1, LUC7L, LUC7L2, LUC7L3, LUZP1, MACF1, MAD2L1, MAGED1, MAGED2, MAGED4, MAGED4B, MAGOHB, MAGT1, MAP1LC3B, MAP2K3, MAP7D1, MARS1, MAST4, MASTL, MAT1A, MAT2A, MBLAC2, MBOAT7, MCM6, MDH2, MDN1, MEN1, MEPCE, MFAP1, MFN1, MICOS13, MIF, MIGA2, MLF1, MLF2, MMS19, MOB2, MOGS, MRM3, MRPL11, MRPL12, MRPL19, MRPL47, MRPL49, MRPL9, MRPS14, MRPS15, MRPS2, MRPS22, MRPS26, MRPS27, MRPS28, MRPS31, MRPS34, MRPS35, MRPS6, MRPS9, MRTO4, MTCH1, MTCH2, MTPAP, MTR, MTREX, MTX1, MYBBP1A, MYEF2, MYH10, MYH14, MYH9, MYL12A, MYL6, MYO1B, MYO1C, NAP1L4, NAPG, NARS1, NAT10, NCAPD2, NCAPD3, NCAPG, NCAPH, NCBP2, NCBP3, NCDN, NCKAP1L, NCLN, NCOA5, NDUFA8, NDUFAF4, NDUFS3, NDUFS8, NEDD8, NEFH, NEK5, NELFB, NEMF, NISCH, NME1-NME2, NOC4L, NOP14, NOP16, NOP2, NPEPPS, NPM3, NSDHL, NSUN2, NT5C2, NUDC, NUDT21, NUFIP2, NUP107, NUP133, NUP160, NUP188, NUP35, NUP85, NUP93, NUSAP1, NUTM2F, OBI1, OCIAD1, ODAD2, ODR4, OPA1, OR4A15, OS9, OSMR, P3H1, P4HA1, P4HB, PABPC3, PABPC4, PABPN1, PAICS, PAIP1, PAIP2, PARP12, PBRM1, PCBP3, PCDHB12, PCID2, PCYT1A, PDCD6, PDHB, PDIA6, PDPN, PDS5A, PELO, PEX11B, PEX19, PEX3, PFKFB2, PFKFB3, PFKL, PFKM, PFKP, PGAM1, PGAM2, PGAM4, PGAM5, PGK1, PGRMC1, PHAX, PHC2, PHF5A, PHF6, PHGDH, PIK3CA, PIK3R3, PJA2, PLCD3, PLD3, PLEC, PLOD1, PLOD2, PLOD3, PMS1, PNKD, PNN, PNO1, PNPT1, POLE4, POLR1C, POLR2B, POLR2C, POLR2H, PON2, PPA1, PPFIBP1, PPIL1, PPIL4, PPM1B, PPM1G, PPP1CB, PPP2R5D, PPP6R1, PRAF2, PRC1, PRDX3, PRDX5, PRDX6, PRKACB, PRKAR1A, PRKDC, PRKRIP1, PRPF19, PRPF31, PRPF40A, PRPS1, PRPS2, PRPSAP1, PRPSAP2, PRSS1, PRSS35, PSMA1, PSMA5, PSMB7, PSMC2, PSMD1, PSMD11, PSMD12, PSMD13, PSMD14, PSMD3, PSMD6, PSMD7, PSMD8, PSME1, PSME2, PTBP1, PTBP3, PTCD1, PTCD3, PTGES3, PTRH2, PUF60, PURB, PUS7, PWP1, PYGL, QKI, QPCTL, RAB10, RAB14, RAB1A, RAB3D, RAB3IP, RAB5C, RAB9A, RAD23B, RALY, RANBP1, RANBP10, RANBP6, RAP1A, RAP1GDS1, RARS1, RARS2, RASGRP1, RASGRP4, RBBP4, RBBP7, RBM10, RBM17, RBM25, RBM39, RBM4, RBM4B, RBM8A, RBMS1, RBMX, RFC3, RFC4, RFC5, RHOG, RIC8A, RICTOR, RIMOC1, RIMS1, RIOK1, RNH1, RNPS1, RO60, ROCK1, RPL10, RPL10A, RPL10L, RPL13, RPL13A, RPL14, RPL15, RPL19, RPL21, RPL22, RPL23, RPL23A, RPL26, RPL26L1, RPL27, RPL27A, RPL28, RPL29, RPL3, RPL30, RPL31, RPL32, RPL34, RPL35, RPL35A, RPL36, RPL36A, RPL36AL, RPL37, RPL37A, RPL38, RPL5, RPL7, RPL8, RPL9, RPLP0, RPLP1, RPLP2, RPS11, RPS12, RPS15, RPS15A, RPS2, RPS20, RPS21, RPS24, RPS26, RPS27A, RPS27L, RPS28, RPS29, RPS4X, RPS4Y1, RPS7, RRAS2, RRBP1, RSL1D1, RTCB, RUVBL1, S100A1, S100A11, S100A2, S100A4, S100A6, S100A7, SAAL1, SAFB, SAFB2, SCAMP3, SCD, SDF2, SDF2L1, SDF4, SDHA, SEC16A, SEC31A, SEC61B, SEC61G, SEC62, SEMA6C, SERBP1, SERPINE1, SERPINH1, SETD2, SF1, SF3A1, SF3A2, SF3A3, SF3B1, SF3B3, SF3B4, SF3B5, SF3B6, SHOC2, SHROOM3, SIKE1, SIL1, SLC16A1, SLC16A3, SLC25A10, SLC25A11, SLC25A12, SLC25A13, SLC25A22, SLC25A24, SLC25A3, SLC25A31, SLC25A4, SLC25A6, SLC2A1, SLC2A12, SLC7A5, SLC9C1, SMC4, SMCHD1, SNRPA1, SNRPB, SNRPB2, SNRPC, SNRPD2, SNRPD3, SNRPG, SPC24, SPEM1, SPIN1, SPINDOC, SPTAN1, SPTB, SPTBN1, SPTLC1, SPTLC2, SQOR, SRBD1, SREK1, SRP14, SRP9, SRPRB, SRRM1, SRRT, SRSF10, SRSF11, SSNA1, SSR1, SSR3, SSR4, ST13, ST3GAL4, STEAP3, STOM, STRAP, STRBP, STUB1, SUGP2, SUPT16H, TAGLN2, TBC1D15, TBCC, TBL2, TCF21, TCF25, TCOF1, TCP1, TECR, TESC, TFB1M, THADA, THEM6, THOC2, THRAP3, TIMM17A, TIMM23, TIMM44, TIMM50, TMCO1, TMED1, TMED10, TMED2, TMED3, TMEM11, TMEM245, TMEM33, TMPO, TMSB10, TMSB4X, TMX3, TNPO2, TNRC18, TOMM22, TOP2A, TOP2B, TPI1, TPM1, TPM2, TPM3, TPM4, TPP1, TPP2, TRA2A, TRA2B, TRAP1, TRAPPC14, TRAPPC2, TRAPPC3, TRAPPC5, TRAPPC6B, TRAPPC9, TRIM21, TRIM26, TRIM41, TRIP12, TRIP13, TRIR, TSR1, TTC16, TTI1, TTN, TUBA1A, TUBA1B, TUBA1C, TUBA3E, TUBA4A, TUBA8, TUBAL3, TUBB, TUBB2A, TUBB2B, TUBB3, TUBB4A, TUBB4B, TUBB6, TXN, TXNDC5, TYMS, U2AF1, U2AF2, U2SURP, UAP1, UBA5, UBA52, UBAP2L, UBE2M, UBXN1, UFL1, UGDH, UGGT1, UGGT2, UNC45A, UPF1, UPF3A, UQCC6, UQCR10, UQCRQ, USP22, USP9X, UTP15, UTP6, VDAC2, VGF, VPS18, WDR26, WDR6, WDR77, WRNIP1, XPO4, XPO6, XPO7, XPOT, XRN2, YAP1, YBX3, YTHDF1, YTHDF2, YWHAH, ZC3H15, ZCCHC2, ZDBF2, ZFP36L2, ZNF281, ZNF326, ZNF346, ZW10, ZWILCH
Column: rstb20190575supp1.xlsx-S1-HT-VIPs-IAV
Caption: Table S1. Description of VIPs

Genes (423): ACAD11, ADSL, AGAP3, AGO2, AKAP12, AKT1S1, AMPD2, ANAPC10, ANAPC16, ANAPC5, ANKRD28, ANKRD44, ANKRD52, ANKZF1, ANO10, ANXA7, APEH, APP, ARL6IP4, ARMC5, ARMC8, ASPM, ATAD3A, ATE1, ATP11C, ATP6AP1, ATP6AP2, ATP6V0A1, ATP6V1A, ATXN10, B3GAT3, BAZ1A, BBX, BLM, BOLA1, BUD23, BZW1, BZW2, C1orf122, C2CD5, CALML5, CAMSAP2, CCDC126, CCDC127, CCDC59, CCT8, CDC16, CDC23, CDKN2A, CDKN2C, CERS2, CHCHD6, CHPF, CHPT1, CIP2A, CMC4, CNOT1, CNOT12, CNOT2, CNOT6, CNOT7, CNPY2, COA3, COG8, COMMD9, COX15, COX4I1, COX5B, COX6C, COX7A2L, COX7C, COX8A, CPSF2, CPVL, CS, CSE1L, CTNNA1, CTR9, CTSA, DAAM2, DCAF10, DCUN1D5, DDX28, DEFB130A, DIABLO, DLAT, DLST, DNAJC13, DNM1L, DPY19L3, DPYSL3, DSC3, DYNC1LI2, ECI2, EEFSEC, EIF6, EMC10, ENKD1, ENTR1, EPB41, EPB41L3, EPB41L5, ERCC6L, ERLEC1, ERP44, EXOC1, EXOC2, EXOC5, EXOC7, FAHD1, FAM241A, FAM3A, FAM8A1, FASTKD4, FAT1, FBN2, FBXO11, FECH, FIBP, FKBP10, FKBP9, FN3KRP, FOXK2, FRMD1, FRMPD3, FTSJ1, FUCA1, FUT8, GALNT2, GANAB, GFPT2, GID4, GID8, GLA, GLB1, GLG1, GLI4, GMDS, GNPAT, GOLPH3, GOLPH3L, GOLT1B, GOSR1, GPC4, GPN3, GPX4, GTF2I, GTF3C1, GTF3C2, GTF3C4, GTF3C5, GTPBP1, GTPBP10, H2AC21, H2AC25, H2AC6, H2AZ1, H2AZ2, HADHB, HCCS, HEATR3, HECTD3, HERC5, HIGD2A, HIRA, HOXA5, HTRA2, IDH3G, IFT81, IPO11, ISCA2, ITM2B, KCTD17, KCTD2, KDSR, KGD4, KIDINS220, KLHL22, KLHL4, KLHL9, KNL1, KNOP1, LACTB, LAMTOR1, LEMD2, LIG3, LIN28B, LIPE, LMO7, LRIG2, LSM3, LTN1, LUC7L3, MAEA, MAP2K2, MARCHF8, MARK2, MAT2B, MBOAT7, MCAT, METTL9, MGAT5, MGST2, MINDY3, MKLN1, MLLT3, MORF4L2, MPP7, MRPL32, MRPL34, MRPS18A, MRPS24, MRPS33, MRPS6, MRS2, MTCH2, MTPN, MTX2, NADK2, NAGK, NCR3LG1, NDUFB10, NDUFB8, NDUFB9, NDUFS5, NDUFV1, NDUFV2, NEK1, NHSL1, NME1-NME2, NOA1, NOL9, NOMO1, NOP9, NOTCH2, NPS, NSA2, NUDT21, NUP88, NVL, OGDH, OS9, OSBPL3, OSBPL6, OSBPL7, OSBPL8, OSGEP, P3H4, P4HB, PAICS, PAIP1, PARP2, PAWR, PDE3B, PDHA1, PDHX, PELP1, PEPD, PEX19, PGAM5, PGLYRP2, PHF8, PIP4K2A, PIP4K2C, PIP4P1, PIP4P2, PLOD1, POLD2, POLE, POLR2C, POLR2D, POLR2G, POLR2H, POLR2I, POLR2K, POLR2L, POLR2M, POM121, PPP1CB, PPP1R7, PPP2R2D, PPP2R3A, PPP2R5A, PPP6R1, PPP6R2, PPT1, PRAMEF20, PRDX4, PRKCSH, PRMT3, PRPF3, PRXL2A, PTCD1, PTK7, PTPN9, PTTG1IP, PUM3, PUS7, RAB11FIP5, RAB3GAP1, RABEPK, RALA, RALGAPA1, RANBP10, RBM22, RBM27, RBM4B, RBM5, RBM6, RECQL5, RMND5A, RNF181, RNF41, RNMT, RPA3, RPAP2, RPAP3, RPF2, RPL3L, RPP30, RPP40, RPS6KA2, RSBN1, S100A7, SAAL1, SACM1L, SAMM50, SCAI, SCOC, SDCCAG8, SDF2, SDF2L1, SDHB, SDK1, SDR16C5, SEC23IP, SEC62, SEH1L, SERPINE2, SF3A3, SGPL1, SHOC2, SIAH2, SLBP, SLC25A3, SLC38A2, SLC39A10, SMARCA1, SNRNP40, SNX18, SNX4, SOAT1, SPATS2L, SRR, SRRM1, STEEP1, SUGT1, SYNGR1, SYVN1, TAOK1, TBC1D10B, TBCD, TDP1, TENT4B, TEX10, THADA, THRAP3, TIMM44, TM9SF2, TMEM106C, TMEM11, TNPO2, TOMM70, TPP1, TRIM41, TRMT10C, TRMT61A, TRPM7, TRUB2, TUBA1A, TUBA1C, TUBA3D, TUBA3E, TWNK, TYMS, UBE2O, UBE3C, UBN2, UBR2, UGGT2, UQCRC1, UQCRQ, URI1, USP24, USP9X, USP9Y, VANGL1, VANGL2, VAT1, VKORC1L1, VMA21, VRK3, WASF1, WASF3, WDR18, WDR26, WDR33, WWOX, XPNPEP3, XPO4, XPO6, XPO7, YARS2, YEATS2, YPEL5, YTHDF1, ZC2HC1A, ZC3H8, ZCCHC10, ZCCHC9, ZNF346, ZNF622, ZZEF1
Column: rstb20190575supp1.xlsx-S1-HT-VIPs-KSHV
Caption: Table S1. Description of VIPs

Genes (99): ABCA13, ANKRD30B, ARHGAP1, ASPH, ATP2A2, BAG1, BAG4, BAG5, BMS1, BPTF, CCDC77, COL6A1, COL6A3, COL6A6, COPB1, COPG1, COXFA4, CSRP1, CSRP2, CTSA, CTSB, CTTNBP2NL, DIP2B, DNAJB4, DNAJC7, DTX3, DTX3L, EFEMP2, FARSA, FBN1, GLB1, GLIPR2, H1-1, H1-6, HDLBP, HSPA2, HSPA4L, IGF2R, IKBIP, LMO7, LOX, MAP2K3, MAP4K4, MBOAT7, MTCH2, MYOF, NAA16, NSMCE2, NSMCE4A, PARP9, PDE4DIP, PDLIM7, PFKP, PNN, PPM1B, PSMA1, PSMA6, PSMB1, PSMD1, RANGAP1, RBM25, RFTN1, RNF138, RNH1, RPS27L, SCCPDH, SDF4, SEC61B, SEC63, SEMA4F, SEPTIN9, SERBP1, SLAIN2, SLFN11, SLIRP, SMC5, SMC6, SMCHD1, SPARC, SPRYD3, SQOR, SRP9, SRPRB, STK24, STRIP1, STRN3, STRN4, STUB1, TBXAS1, THADA, TMEM165, TMX3, TOR4A, TRIM38, TRPT1, UBAC1, VKORC1, VPS13C, ZRANB2
Column: rstb20190575supp1.xlsx-S1-HT-VIPs-SV40
Caption: Table S1. Description of VIPs

Genes (63): ATP1A3, CLTC, COBLL1, DDX19A, DSP, EEF1A2, ENO2, ENO3, H1-1, H1-6, H2AC20, H2AC25, H2AC6, H2AC7, H2AJ, H2BC12, H2BC13, H2BC15, H2BC18, H2BC5, H3-3A, H3-4, H3C15, H3C4, HNRNPD, HNRNPR, HRNR, HSPA2, JUP, KHNYN, MCCC2, NEFH, NYNRIN, PCCB, PDIA6, PIK3CA, PIK3R3, PIP, RBMX, RILPL1, RPL22, SLC25A3, SLC25A4, SLC25A6, SPIRE1, SPRR2A, SPRR2B, SPRR2D, SPRR2E, SPRR2G, SPTBN1, SPTBN2, TUBA1A, TUBA1C, TUBB2A, TUBB2B, TUBB4B, TUBB8, TUBB8B, USP9X, WNK1, WNK2, WNK3
Column: rstb20190575supp1.xlsx-S1-HT-VIPs-VACV
Caption: Table S1. Description of VIPs

Genes (1259): A2M, ABCA1, ABCE1, ABL1, ABT1, ACAP2, ACBD3, ACE2, ACOT8, ACTB, ACTC1, ACTN1, ACTN4, ACY3, ADAM10, ADAR, AFF4, AGFG1, AGRN, AHCYL1, AHNAK, AHR, AHSA1, AIFM1, AIMP1, AIMP2, AIP, AKAP1, AKAP9, AKIP1, AKT1, ALB, ALDOA, ALDOB, AMBP, ANAPC1, ANAPC2, ANKRD17, ANKRD50, ANP32A, ANP32B, ANXA1, ANXA2, ANXA5, ANXA6, AOC1, AP1B1, AP1M1, AP2A1, AP2B1, AP2M1, AP3B1, AP3D1, APEX1, APOA1, APOA2, APOB, APOBEC3B, APOBEC3F, APOH, APPBP2, ARAP1, ARF1, ARF4, ARHGAP35, ARHGEF6, ASF1B, ATF2, ATF3, ATF4, ATF6, ATF6B, ATG5, ATM, ATP1A1, ATP1B1, ATP6V0C, ATP6V0D1, ATP6V1E1, ATP6V1G1, ATP6V1H, ATRX, AURKB, AXL, B2M, BAD, BAG2, BAG3, BAK1, BANF1, BANP, BAX, BBC3, BCAP31, BCKDK, BCL11B, BCL2, BCL2A1, BCL2L1, BCL2L11, BCL2L2-PABPN1, BCL6, BCLAF1, BECN1, BICD1, BID, BIK, BIN1, BIRC7, BMAL1, BNIP3, BNIP3L, BRCA1, BRD4, BTRC, BUB3, C1QA, C1QBP, C3, CAD, CALCOCO2, CALD1, CALM1, CALR, CAMLG, CAND1, CANX, CAPN1, CAPRIN1, CARM1, CASP1, CASP10, CASP3, CASP6, CASP8, CAV1, CAVIN1, CBL, CBX5, CCDC86, CCDC88C, CCL1, CCL17, CCL19, CCL2, CCL21, CCL25, CCL26, CCNA1, CCNA2, CCNB1, CCND1, CCND2, CCND3, CCNE1, CCNE2, CCNH, CCNK, CCNO, CCNT1, CCNT2, CCR5, CCT3, CCT5, CD14, CD209, CD247, CD2BP2, CD4, CD44, CD46, CD63, CD74, CD80, CD81, CD82, CD86, CDC20, CDC25C, CDC27, CDC37, CDC40, CDC42, CDC6, CDK1, CDK13, CDK16, CDK2, CDK3, CDK4, CDK5, CDK5RAP3, CDK6, CDK7, CDK8, CDK9, CDKN1A, CDKN1B, CDKN2B, CDR2, CEBPA, CEBPB, CENPB, CENPU, CEP55, CEP85, CES1, CFH, CFP, CHAF1A, CHD3, CHD4, CHD6, CHEK1, CHEK2, CHRNA5, CHUK, CIDEB, CINP, CIRSR, CITED1, CKB, CLDN1, CLEC2B, CLEC4M, CLU, CNBP, CNP, COP1, COPA, COPB2, COPS2, COPS3, COPS4, COPS5, COPS6, CPSF3, CPSF4, CPSF6, CRABP1, CREB1, CREB3, CREBBP, CREBL2, CREM, CRK, CRKL, CRYAB, CSF1R, CSK, CSNK2A1, CSNK2A2, CST3, CSTF2, CTBP1, CTBP2, CTDP1, CTNNB1, CTSG, CUL1, CUL2, CUL3, CUL4A, CUL5, CUL7, CX3CL1, CXADR, CXCL13, CXCL3, CXCR4, DAB2, DAG1, DARS1, DCAF1, DCUN1D4, DDB1, DDIT3, DDX1, DDX11, DDX17, DDX19B, DDX20, DDX21, DDX24, DDX3X, DDX42, DDX47, DDX5, DDX54, DDX56, DDX6, DEFA3, DEFA4, DEK, DERL1, DES, DGAT1, DHX15, DHX29, DHX36, DHX9, DICER1, DLG1, DLG4, DLGAP5, DMBT1, DNAJA1, DNAJB1, DNAJB11, DNAJB13, DNAJB6, DNAJC10, DNMT1, DOCK5, DST, DUT, DYNLL1, DYNLT1, DYNLT3, DYRK1A, DZIP3, E2F1, E2F2, E2F3, E2F4, E2F5, E2F6, E4F1, EBNA1BP2, EED, EEF1A1, EEF1D, EEF1G, EEF2, EFEMP1, EFNB2, EFNB3, EGFR, EGLN1, EGR1, EGR2, EGR3, EID1, EIF1, EIF2A, EIF2AK2, EIF2AK3, EIF2B3, EIF3A, EIF3B, EIF3C, EIF3D, EIF3E, EIF3H, EIF3L, EIF3M, EIF4A1, EIF4A2, EIF4B, EIF4E, EIF4ENIF1, EIF4G1, EIF4G2, EIF4H, EIF5A, EIF5B, ELANE, ELAVL1, ELK1, ELOC, EMD, ENO1, EP300, EP400, EPHA2, EPHB2, EPHB4, EPN1, EPRS1, ERBB2, ERC1, ERCC2, ERCC3, ERLIN1, ESRRA, ETF1, ETS1, ETV4, EWSR1, EXOC4, EXT1, EZH2, EZR, F11R, F9, FADD, FAM111A, FANCD2, FANCG, FANCI, FAS, FASN, FBLN1, FBXL20, FBXO2, FBXO3, FBXW11, FBXW7, FCN1, FCN2, FDPS, FEZ1, FGB, FGG, FHL2, FHL3, FIP1L1, FKBP1A, FKBP4, FN1, FOS, FOXK1, FOXM1, FTL, FUBP1, FURIN, FUS, FYN, G3BP1, G3BP2, GAA, GAB1, GABARAP, GABPB1, GADD45GIP1, GALNT1, GAPDH, GARS1, GAS6, GATA1, GATA3, GBF1, GBP2, GEMIN2, GEMIN5, GFAP, GIPC1, GLI2, GLUL, GNAO1, GNB2, GNB5, GOLGA1, GOLGA2, GOPC, GOT1, GPS2, GPX8, GRB2, GRN, GSK3A, GSK3B, GSN, GTF2A1, GTF2B, GTF2E1, GTF2E2, GTF2F1, GTF2F2, GTF2H1, GTF2H3, GZMB, H1-0, H2BC26, HACD3, HARS2, HAX1, HCFC1, HCK, HDAC1, HDAC2, HDAC3, HDAC4, HDAC5, HDAC7, HDAC9, HERC2, HEXIM1, HIF1A, HIPK2, HIVEP1, HIVEP2, HLTF, HMG20A, HMGA1, HMGB1, HNRNPA1, HNRNPA2B1, HNRNPAB, HNRNPC, HNRNPH1, HNRNPH2, HNRNPK, HNRNPM, HNRNPU, HNRNPUL1, HPN, HSP90AA1, HSP90AB1, HSPA4, HSPA5, HSPA8, HSPA9, HSPB1, HSPBP1, HSPD1, HTATIP2, HTATSF1, IARS1, ICAM1, ICAM3, ID1, IDE, IFIH1, IFIT1, IFNAR2, IFNG, IGF2BP1, IGFBP3, IKBKB, IKZF1, IL10RA, IL18, IL18R1, IL1B, IL6ST, ILF2, ILF3, INA, ING5, IPO4, IPO5, IPO7, IQGAP1, IRAK2, IRF1, IRF3, IRF7, IRS4, ISG15, ITCH, ITGA3, ITGA4, ITGAL, ITGAV, ITGB1, ITGB2, ITGB3, ITGB4, ITGB5, ITSN1, IVNS1ABP, JAK1, JAK2, JPH4, JUN, JUNB, JUND, KARS1, KAT2A, KAT2B, KAT5, KBTBD4, KCNK3, KCTD5, KDM1A, KDM3A, KDR, KEAP1, KHDRBS1, KHSRP, KIF1A, KIF20A, KIF22, KIF2C, KIF4A, KIF5B, KLC1, KLC2, KLC4, KLK5, KPNA1, KPNA2, KPNA3, KPNA4, KPNA5, KPNA6, KPNB1, KRT18, KRT4, KRT7, LAMB3, LAMP1, LAMTOR5, LARP7, LCK, LCP1, LDLR, LGALS1, LGALS3, LGALS9, LMAN1, LMBRD1, LMNA, LMNB1, LNX1, LRP1, LRPPRC, LRRFIP1, LTAP1, LTBR, LTF, LYN, LYZ, M6PR, MACROH2A1, MAD1L1, MAD2L2, MAGI1, MAGOH, MAML1, MAN1B1, MAN2B1, MAP1B, MAP2K7, MAP3K11, MAP3K5, MAP4, MAPK1, MAPK12, MAPK3, MAPKAPK2, MAPRE3, MARCO, MAST1, MAST2, MATR3, MAVS, MAX, MBD2, MBTPS1, MCL1, MCM2, MCM3, MCM4, MCM5, MCM7, MCRS1, MDFI, MDFIC, MDM2, MDM4, MECP2, MED15, MED25, MED8, MEIS2, MFGE8, MKRN1, MLH1, MMP1, MNAT1, MNDA, MOB1A, MOB4, MOV10, MPO, MRE11, MRFAP1L1, MRPS23, MSH2, MSH3, MSH6, MSN, MST1R, MSX2, MT2A, MTA1, MTA2, MTDH, MUC5B, MVP, MX1, MYB, MYC, MYCBP2, MYCN, MYD88, NAA10, NACA, NAP1L1, NAP1L2, NCBP1, NCK1, NCKIPSD, NCOA1, NCOA2, NCOA3, NCOA6, NCOA7, NDRG1, NDRG2, NDUFA13, NECTIN1, NECTIN2, NEDD4, NEDD9, NEFM, NEURL4, NFAT5, NFATC2, NFIA, NFIC, NFIL3, NFKB1, NFKBIA, NFX1, NKRF, NMI, NMT1, NMT2, NOLC1, NONO, NOP53, NOTCH1, NOTCH3, NPM1, NR1H4, NR2C1, NR2F1, NR3C1, NR4A1, NRBP1, NRF1, NUCLEOLIN, NUMA1, NUP153, NUP205, NUP214, NUP42, NUP54, NUP62, NUP98, NXF1, NXT1, OAS1, OGT, OPTN, ORC2, ORC4, P2RX5, PA2G4, PABPC1, PACS1, PAF1, PAK1, PAK2, PAK3, PARP1, PARP4, PATZ1, PCBP1, PCBP2, PCDH1, PCMT1, PCNA, PCNX4, PDCD6IP, PDGFRB, PDIA3, PDIA4, PDK2, PDLIM4, PDPK1, PF4, PFDN2, PFDN5, PFN1, PHB1, PHB2, PHKA1, PHKA2, PHKB, PIAS1, PIAS2, PIAS4, PICK1, PIK3CB, PIK3R1, PIK3R2, PIN1, PITX1, PKM, PKN1, PKN2, PKNOX1, PLIN3, PLP2, PLS1, PLS3, PLSCR1, PLSCR4, PMAIP1, PML, POLA1, POLD1, POLR2A, POLR2E, POLR2J, POMP, POU2AF1, POU2F1, POU2F2, POU3F2, PPARA, PPBP, PPIA, PPIB, PPIC, PPIG, PPIH, PPM1A, PPP1CA, PPP1CC, PPP1R13L, PPP2CA, PPP2R1A, PPP2R1B, PPP2R2A, PPP3CC, PPP6C, PPP6R3, PRDX1, PRKACA, PRKAR2A, PRKCA, PRKCQ, PRKRA, PRKX, PRMT1, PRMT5, PRMT6, PRNP, PRP4K, PRPF4, PSIP1, PSMA3, PSMA4, PSMA7, PSMB10, PSMB2, PSMB4, PSMB5, PSMB6, PSMC1, PSMC3, PSMC5, PSMC6, PSMD2, PSMD4, PSME3, PSTPIP1, PTBP2, PTGS2, PTK2, PTMA, PTPA, PTPN11, PTPN3, PTPN6, PURA, PVR, PXN, PYM1, QARS1, RAB11A, RAB18, RAB5A, RAB6A, RAB7A, RABAC1, RAC1, RACGAP1, RACK1, RAD18, RAD23A, RAD50, RAD51, RAE1, RAF1, RAG2, RAN, RANBP2, RANBP9, RARA, RARB, RASA2, RASAL2, RB1, RBBP8, RBL1, RBL2, RBM12B, RBM15, RBM3, RBP4, RBPJ, RBX1, RCC1, RCHY1, RCN1, RCN2, RDX, RECQL, REL, RELA, REST, RFC1, RHOA, RIGI, RIMS2, RIPK1, RIPK3, RMDN3, RNF10, RNF125, RNF216, RNF31, RNGTT, RPA1, RPA2, RPL11, RPL12, RPL17, RPL18, RPL18A, RPL24, RPL4, RPL6, RPN1, RPN2, RPS10, RPS13, RPS14, RPS16, RPS19, RPS23, RPS27, RPS3, RPS3A, RPS5, RPS6, RPS6KA3, RPS8, RPSA, RRM1, RSF1, RTN3, RTRAF, RUFY3, RUVBL2, RXRA, S100A10, S100A8, S100A9, SAA1, SAE1, SAMHD1, SAP18, SARNP, SART3, SCARB1, SCARB2, SCRIB, SCYL2, SDC2, SDC4, SDCBP, SEC13, SEC24C, SEC61A1, SENP2, SENP3, SEPTIN6, SERPINB1, SERPINF1, SERPING1, SERTAD1, SET, SF3B2, SFPQ, SGTA, SH3GL1, SH3KBP1, SHC1, SHCBP1, SIAH1, SIPA1L1, SIRT1, SIVA1, SKP1, SKP2, SLAMF1, SLC1A5, SLC20A1, SLC25A5, SLC30A1, SLC3A2, SLPI, SMAD1, SMAD2, SMAD3, SMAD4, SMARCA2, SMARCA4, SMARCA5, SMARCB1, SMARCC1, SMARCE1, SMC2, SMC3, SMCP, SMU1, SMUG1, SMURF2, SMYD3, SNAP29, SNAPIN, SND1, SNRNP200, SNRNP70, SNRPA, SNRPD1, SNRPE, SNRPF, SNTB1, SNW1, SNX17, SNX9, SON, SORBS2, SP1, SP100, SPINT2, SQSTM1, SRC, SRCAP, SRI, SRP72, SRPK1, SRPK2, SRRM2, SRSF1, SRSF2, SRSF3, SRSF4, SRSF5, SRSF6, SRSF7, SRSF9, SSB, SSRP1, ST14, STAT1, STAT2, STAT3, STAT5A, STAU1, STAU2, STIP1, STK38, STK38L, STMN1, STRN, SUB1, SUMO1, SUMO2, SUMO3, SUN2, SUPT6H, SUZ12, SYK, SYNCRIP, SYTL1, TAB1, TAB2, TACC3, TADA3, TAF1, TAF11, TAF12, TAF2, TAF4, TAF6, TAF7, TAFAZZIN, TANK, TAOK3, TARBP1, TARBP2, TARDBP, TAX1BP1, TAX1BP3, TBC1D20, TBK1, TBL1XR1, TBP, TCERG1, TCF12, TCF7L2, TDP2, TERF1, TERF2, TFAP2A, TFAP2C, TFCP2, TFDP1, TFDP2, TFRC, TGFB1I1, TGFBR1, TGM2, THBS1, THOC5, THRA, TIAL1, TICAM1, TINAGL1, TIPIN, TIRAP, TJP1, TJP2, TLN1, TLN2, TLR4, TLR7, TM4SF1, TMED7, TNFRSF10A, TNFRSF1A, TNIP1, TNKS, TNKS2, TNNI2, TNPO1, TNPO3, TOMM40, TOP1, TOPBP1, TOPORS, TP53, TP53BP2, TP73, TPD52, TRADD, TRAF1, TRAF2, TRAF3, TRAF6, TRIM22, TRIM23, TRIM24, TRIM25, TRIM28, TRIM5, TRRAP, TSC1, TSC2, TSC22D3, TSG101, TSN, TSPOAP1, TTC7B, TUFM, TXNDC11, TYK2, UBB, UBC, UBE2I, UBE2L6, UBE3A, UBN1, UBP1, UBQLN1, UBQLN4, UBR4, UBR5, UBTF, UCK2, UCKL1, UNG, USF1, USF2, USP10, USP11, USP15, USP19, USP7, UXT, VAC14, VAMP3, VAPA, VAPB, VAV1, VAV2, VBP1, VCL, VCP, VCPIP1, VDAC1, VDAC3, VDR, VIM, VPS28, VPS35, VPS39, VRK2, WAPL, WDR5, WRN, WWP1, WWP2, XPA, XPC, XPO1, XPO5, XRCC1, XRCC4, XRCC5, XRCC6, YBX1, YWHAB, YWHAG, YWHAQ, YWHAZ, YY1, ZAP70, ZBED1, ZBP1, ZBTB17, ZBTB43, ZBTB7A, ZC3H12A, ZC3H18, ZCCHC17, ZER1, ZMYND11, ZNF74, ZYX
Column: rstb20190575supp1.xlsx-S1-LT-VIPs_also_in_VirHostNet-all
Caption: Table S1. Description of VIPs

Paper: PMC7702803 (part 2 of 3)
